Paper: PMC11912624
Source: Rummagene, which extracts columns of genes from supplementary tables. Genes are given as human symbols even where the study used another organism, and not in the table's order.

Column: 40662_2025_Article_426.nxml-Table_2-gene
Genes (16): SLC7A14, TRPM1, ZNF423, NR2E3, IFT38, RDH5, HMX1, TUBGCP6, PRDM13, RB1, EYS, CDH3, USH2A, TTC8, CDH23, PDE6C
